Paper: PMC9842700
Source: Rummagene, which extracts columns of genes from supplementary tables. Genes are given as human symbols even where the study used another organism, and not in the table's order.

Column: mmc6.xls-Sheet_1_-_Table_S1-Unnamed_1
Caption: Table S2Table of differentially expressed genes (Benjamini-Hochberg corrected p < 0.05) with additional probe and gene information
Genes (299): VANGL1, CCSER1, CRTC2, PCDH17, TWIST1, TMTC1, CNIH2, GNG2, OPN4, B4GALT6, TAGLN2, THBS4, FOLR2, PAQR8, SCN7A, TRIM7, KCNS2, VWA5A, HCN4, ST3GAL1, MS4A4A, GALNT7, GNB2, TSHZ3, ACO1, TMEM196, TLL1, RHOC, RGS12, STIM1, SCGB3A1, ADAMTS9, ITGA8, TMEM200A, BAIAP2L2, FILIP1, ST8SIA1, MARCO, VWCE, SST, SMARCC1, TRPC4, PSMB1, MAGED1, STING1, PGM2L1, SMARCD3, LIN9, PLEKHA4, SATB1, ERC2, ZNF830, DUSP4, TUSC3, PLA2G4A, PPP1R1A, BSPRY, DCC, RASGEF1C, ZNF708, RNF212, PTPRM, SLA, ZDHHC12, KRT17, ZNF711, COPS4, NUDT18, NUTF2, GARNL3, NOXO1, FAM110A, NR4A2, GXYLT2, SMIM32, ROBO2, RFPL1, EFR3A, NUDT2, FAM78B, ANTXR2, PIK3CG, OPN3, GBE1, KLHL24, SAMD4A, KCNMB1, ORAI2, BABAM2, ADRA1B, SAPCD2, P2RX5, TG, CRTAC1, CHST1, JAML, NABP1, RHBDD2, CYTL1, TNNT1, TRH, MTCH1, KIF3A, SHROOM3, PNCK, LOXL1, SYNPR, STUM, ZNF280D, STK32C, BACH2, DUSP23, BLNK, FLRT2, TMSB10, RBM3, MAP2K1, RASL10A, TBX1, GDPD5, PNLDC1, WFDC1, LRRN2, PTGER3, LZTS1, MFAP4, KCNB2, GULP1, GABRA3, KLHL1, TUBB, ACOT7, MCF2L2, WWC1, TDRD9, CFD, MNS1, BMP6, CBLN4, AEBP1, SEMA6D, ZAP70, MYH10, HRK, LMO3, PRKCB, GLIPR1, RCN2, ZCCHC18, NRN1L, GPR160, LY96, LGALS2, ENTREP2, ALDH1A3, PEG10, SLC44A5, GSG1L, GNAO1, IPO5, VAT1L, SPATA18, AKAP14, RIT2, TINCR, CDKL5, UBE2Q2, GPRIN2, SLC10A4, SYT17, SNCA, PCBD1, PCDHB5, GNG4, CYP1B1, FABP6, RAB3C, PNMA8B, HPGD, TMPO, ACTR5, GIT2, PPP1R17, B3GLCT, ANGPT1, DOCK4, B2M, TSPAN2, OLFML2B, FCGBP, GALNT14, DLG1, SKAP2, NIPAL2, RTN4RL2, LCMT1, THBD, PTPN14, LYZL4, KANK4, OPRK1, SPRED1, CXCL2, THTPA, TMTC4, DAPL1, CD52, SFMBT2, ZNRD2, SLC1A6, MS4A7, FAM20A, RNF152, GRIK4, CASQ1, PPP1R16B, MET, NNAT, ZNF827, PBX3, ZFP36, DLG5, KLK7, AIRE, WDR54, LDB2, MYOF, COL1A2, S100A10, SLC17A8, MAP6, NPY, FMOD, NR2C1, HGF, PHYH, SPHKAP, SNTG1, SEZ6, ASL, CFAP90, ING1, KLF6, SORBS2, CNTN6, DSCC1, NAGK, TSPYL4, FRMD5, NRAP, CYTH4, DGKG, NTNG2, SOX5, TRMT13, CREG2, GABRA5, CAVIN3, CHI3L1, CPNE4, KCTD18, ZCCHC12, CDH13, C19orf33, SLC12A7, PDE1C, RFPL2, SCUBE1, GTF2H5, GNB4, KLHDC8A, ZNF557, PACRG, SYT6, ASIC2, CDH6, BCL11B, SEZ6L, RBP4, ANXA1, CD163, HMGB2, SKIDA1, CD63, FAM13A, MYL12B, PECAM1, TMEM44, FAM162B, PCDHB2, CRIP2, BRINP3, ADAM28, SLITRK6, DCLK2, CABCOCO1, QSOX1, DCBLD1, GABRE
